Source: Rummagene, which extracts columns of genes from supplementary tables. Genes are given as human symbols even where the study used another organism, and not in the table's order.

Genes (18): GSTM2 HSPA5 EEF1A1 PADI6 GAPDH HSP90AB1 ACTG1 HSP90B1 SOD1 PARK7 NUDT5 PRSS1 INPP1 GFAP GLUD1 PDIA3 MVP VIM
Column: 12953_2015_Article_74.nxml--Acession_ID
Caption: To uncover the basis for nuclear reprogramming and embryo development, global protein changes between **3**  Protein identifications by MS/MS analysis of oocytes which were significantly increased or decreased upon 42O, as compared with 33OPADI6MVPINPP1PDIA3GFAPHSP90B1ACTG1GAPDHPARK7SOD1GSTM2GLUD1EEF1A1HSP90AB1HSPA5VIMNUDT5PRSS1

Genes (11): SOD1 PDIA3 NUDT5 HSPA5 VIM PARK7 PRSS1 MVP PADI6 EEF1A1 INPP1
Column: 12953_2015_74_MOESM1_ESM.docx-0-Gene

Paper: PMC4493956
